Paper: PMC8862024 (part 2 of 4)
Gene lists read by software from the paper's tables and supplementary files (Rummagene). Names were converted to human gene symbols, whatever the organism studied; row order is not kept.

Column: annrheumdis-2021-220066supp013.xlsx-CD8T_3-Gene
Genes (208): RPSA, ORMDL3, ABLIM1, CNN2, RPL8, PRMT2, ANP32B, RCAN3, RPL39, TXNIP, RPL34, OXNAD1, RPL17, RPL12, FAM162A, RPL31, RACK1, HSPB1, FCMR, JUN, APBA2, ATF7IP2, RPS21, SARAF, RPL15, RPLP0, RPS3, MIF, RPS27A, PDE3B, NOP53, LCK, RPS7, NPM1, RPL7, ACAP1, ATP6V0E2, TCF7, BCL2, GIMAP1, RPS15A, ACTN1, CD27, CCT3, RPL19, PIK3IP1, EEF1A1, TTC3, ALKBH7, LEF1, CAMK4, RPL36, PCED1B, RPS5, RPS28, THEMIS, PPA1, MAL, EEF1G, AAK1, RSL1D1, NELL2, ST13, RPS12, SFXN1, PSIP1, RPS2, EIF3L, RPS16, RPL32, EIF2S3, RPS4X, LDHB, RPS23, NUCB2, RPL24, FBL, RPS6, PRDX2, RPL21, SPOCK2, RPL35A, OCIAD2, HSP90AB1, RPL36A, SERINC5, PCBP2, CYTIP, RPL13, RPS10, C12orf57, RPL7A, RPL5, CD7, MYC, RPL10, RPL22, HSPA8, BCL11B, IL7R, RPL18, MGAT4A, LDLRAP1, NME2, EIF4B, RPL30, EIF4A2, EIF3E, LTB, EIF3F, PABPC1, BTF3, SNRPN, CCR7, RGCC, ANXA2R, H4C3, SELL, RPL37, FLT3LG, BEX2, RPL14, RPLP2, CD3D, EEF2, CARS1, RPL6, EIF3H, SNRPD2, STK17A, HSPD1, GYPC, HNRNPA1, TXK, SMDT1, RPL28, RPL11, RBL2, GCC2, SATB1, RPS29, RPS15, RPL26, RPS20, TOMM20, CD3G, TMEM123, ATM, LRRN3, RPS18, TSC22D3, SEPTIN6, FOXP1, RPS27, CD3E, GIMAP7, CD8B, RPS19, DGKA, RHOH, SH3YL1, SEPTIN1, CD8A, ARMH1, RPL23A, PPP1R2, MAML2, TESPA1, RPL38, APEX1, UXT, RPL9, BTG1, EVL, ITK, DNAJB1, ETS1, TRABD2A, NACA, RPL29, IMPDH2, TPT1, RPS8, TGFBR2, RPL3, RPS14, BACH2, RPL18A, MCUB, RPL10A, PEBP1, RPS13, THEM4, EIF2A, RPLP1, CD96, COX7C, C1QBP, RPL4, NDFIP1, LEPROTL1, LBH, RPS3A, TOB1, NOSIP, RPS25, EEIG1, EEF1B2

Column: annrheumdis-2021-220066supp013.xlsx-CD8T_3-Gene_name
Genes (207): RPL32, EEF1A1, GYPC, NOSIP, RPL21, TPT1, RPL18, ANP32B, NELL2, RPL8, CD96, TMEM123, FAM162A, NCOR2, RPL35A, RBL2, NDFIP1, EIF4A2, SARAF, MIF, RPSA, RPS7, H4C3, BEX2, RPS29, BACH2, ST13, RPL36, LBH, RPL29, FBL, MAML2, RPL5, MAL, RPS6, STK17A, TCF7, RPS15, EIF3E, APEX1, ACAP1, TGFBR2, HSPA8, PSIP1, NACA, PABPC1, CD3G, SNRPN, PIK3IP1, RPS2, EEIG1, ATF7IP2, BTG1, TOMM20, RPL6, RPL28, RPL10, HSPD1, CCR7, AAK1, TOB1, RPL15, HSP90AB1, CNN2, ATP6V0E2, RPS18, RPS10, CAMK4, FCMR, MYC, PRDX2, THEM4, PPA1, BTF3, LDHB, RPL34, TESPA1, RPL4, CYTIP, ATM, UXT, RPL24, TXNIP, ACTN1, RPS16, OCIAD2, SERINC5, TTC3, RPS8, RPS5, TXK, THEMIS, SELL, HSPB1, SPOCK2, EIF3F, LDLRAP1, NME2, RPS3, RPL10A, RPL9, LEF1, RPS25, ORMDL3, C12orf57, RPS4X, RHOH, NOP53, CARS1, RPL26, RPL39, PRMT2, GCC2, RPS14, FOXP1, EVL, MGAT4A, GIMAP7, EIF3H, RCAN3, TSC22D3, DGKA, RPLP2, CD3E, MCUB, RPS15A, PEBP1, NUCB2, COX7C, LRRN3, SNRPD2, LEPROTL1, FLT3LG, ABLIM1, CD8B, CCT3, CD27, PCED1B, CD3D, ARMH1, RPS27, RPL30, RPL11, ETS1, RPL36A, EEF1B2, C1QBP, JUN, NPM1, ALKBH7, EEF1G, RSL1D1, ANXA2R, IMPDH2, HNRNPA1, LCK, RPL7, RPL3, RPS21, GIMAP1, LTB, RPL37, RPL14, RACK1, RPS3A, EIF2S3, BCL11B, RPL7A, SATB1, EIF2A, PCBP2, RPL12, BCL2, RPS23, ITK, PPP1R2, RPS28, EIF4B, TRABD2A, OXNAD1, EIF3L, EEF2, RPLP0, RPS12, APBA2, RPS13, RPS20, IL7R, DNAJB1, RPS27A, RPL18A, RPL13, PDE3B, SMDT1, RPS19, RPL22, RPL31, SFXN1, RPL23A, RPL17, RPL19, RPL38, CD7, SH3YL1, RGCC, CD8A, RPLP1

Column: annrheumdis-2021-220066supp013.xlsx-CD8T_4-Gene
Genes (146): HSP90AA1, PIK3R1, TCF7, ZFP36L2, KLF2, GZMM, RHOH, CCSER2, DNAJB1, HLA-F, CD96, CD27, DENND2D, PDCD4, PITPNC1, IL10RA, ACAP1, CXCR4, GPR183, ABHD17A, DDX24, CD3E, TBC1D10C, MRPL10, JUN, MATK, EZR, FAM107B, CMC1, GZMA, SYNRG, IL2RG, RASGRP1, PTPRC, H1-4, RUNX3, MZT2B, ZBTB38, IKZF3, SYNE1, HSPE1, MZT2A, GIMAP4, DDX5, PYHIN1, CLEC2B, SRSF7, GIMAP7, CD69, SH2D1A, HCST, P2RY8, XCL2, C12orf57, BIN1, ITM2A, PRKCH, RNF19A, CD8A, UBC, SEPTIN6, SIT1, IDH2, GZMH, CCL5, SYNE2, PFN1, CDC42SE2, CLEC2D, ZAP70, GZMK, LITAF, PLAAT4, PPP2R5C, IL7R, TC2N, CLDND1, SUN2, CALM1, ITGA4, CBLB, CNN2, BUB3, TIGIT, EMB, CD3G, LEPROTL1, PAXX, RPS2, APMAP, OPTN, HLA-A, SPOCK2, LYAR, FYN, CD2, PARP8, FKBP11, CST7, ISG20, ARPC5L, SLFN5, STK17A, HSPA8, OCIAD2, CD84, EVL, MCUB, PTPRCAP, DUSP2, TERF2IP, FCRL6, CD8B, NUCB2, THEMIS, HERPUD1, CD5, LAT, NKG7, SEPTIN1, SKAP1, ARL4C, TRAT1, MGAT4A, CDC25B, CD99, GYPC, APOBEC3G, BCL11B, H1-10, TLE5, C12orf75, CD6, LCK, IL32, SAMD3, ETS1, SLC38A1, KRT10, MYL12B, KLRG1, GUK1, GTF3A, GIMAP1, CD81, CD3D

Column: annrheumdis-2021-220066supp013.xlsx-CD8T_4-Gene_name
Genes (146): C12orf75, NUCB2, H1-10, ZAP70, FAM107B, IL2RG, TERF2IP, BIN1, HCST, ITM2A, DDX5, CALM1, MCUB, LITAF, LAT, CDC25B, SH2D1A, GZMA, DENND2D, IL10RA, EMB, GIMAP7, TC2N, PTPRC, ETS1, GTF3A, FCRL6, PYHIN1, CD81, IL7R, BCL11B, KLF2, PAXX, GPR183, CCL5, CD96, GUK1, IKZF3, PRKCH, HERPUD1, RNF19A, GZMH, XCL2, SRSF7, APOBEC3G, MZT2A, TRAT1, SAMD3, NKG7, CD8B, THEMIS, CD27, KRT10, CLDND1, PTPRCAP, CXCR4, CD5, PARP8, HLA-A, OCIAD2, PLAAT4, IL32, CNN2, C12orf57, SYNE2, ACAP1, CMC1, CD3G, CDC42SE2, MRPL10, UBC, CD3D, CD69, SPOCK2, FYN, LCK, GZMM, SLFN5, HSP90AA1, CD6, PIK3R1, GIMAP4, CST7, SIT1, BUB3, CBLB, LEPROTL1, RPS2, MYL12B, MT-CYB, RHOH, LYAR, RASGRP1, ZFP36L2, DDX24, APMAP, GIMAP1, CD84, KLRG1, SLC38A1, CD99, MGAT4A, HSPA8, ARPC5L, MATK, CD3E, HSPE1, TCF7, SYNRG, PPP2R5C, SUN2, TLE5, EZR, DUSP2, GYPC, MZT2B, GZMK, ZBTB38, PITPNC1, SYNE1, OPTN, TBC1D10C, CCSER2, FKBP11, STK17A, CLEC2B, ITGA4, IDH2, H1-4, CLEC2D, JUN, SKAP1, EVL, ISG20, P2RY8, ARL4C, PFN1, ABHD17A, RUNX3, CD2, DNAJB1, TIGIT, PDCD4, NCOR2, HLA-F, CD8A

Column: annrheumdis-2021-220066supp013.xlsx-CD8T_5-Gene
Genes (205): HSP90AB1, BIN1, ZAP70, TGFBR3, PRDX2, GATA3, EEF1G, RNF125, GABARAPL1, CD69, CTSC, C12orf75, PDE4D, CD6, LBH, HSPA8, PHACTR2, CD81, GZMA, GIMAP7, HLA-C, XBP1, ODF2L, GYPC, SYTL3, SBDS, GTF3C1, BTG1, CD7, LAG3, ZFP36L2, CCL4, PTPRCAP, TMEM109, RPL3, RPL17, TLE5, BCL7C, CST7, PTPRC, APOBEC3G, RORA, CMC1, SATB1, IKZF3, DUSP2, TNFAIP3, TENT5C, GZMM, ARHGEF1, ATF7IP2, SPOCK2, RPL13, CCDC107, ERN1, ANXA1, BHLHE40, PLAAT4, SYTL1, DUSP1, HNRNPUL1, GUK1, JUNB, GBP5, EEF1A1, SAMD3, RASAL3, PITPNC1, SRSF7, MATK, FKBP11, P4HB, YWHAQ, CYCS, TC2N, RPS3, NOSIP, CTSW, GPRIN3, CD3G, FYN, SYNE1, CCNH, CD3E, PTMS, KLRC1, STAT4, TSC22D3, GPR65, KLRB1, CXCR4, LCK, HSP90B1, PIK3R1, PARP8, TBX21, PRKCH, CD48, PYHIN1, KLF3, NR4A2, S1PR5, LITAF, RASGRP1, TXNIP, ADRB2, ABHD17A, HOPX, FLT3LG, GZMH, NKG7, CHST12, SH2D2A, IL32, CREM, RPL7A, SYNE2, RPSA, CCSER2, ETS1, BTN3A2, CD3D, CD96, APMAP, ATP2B4, FGFBP2, RUNX3, MIF, PAXX, ZFP36, PDCD4, CNN2, HERPUD2, BZW1, CD2, PPIB, LYAR, ALOX5AP, SEPTIN1, SEPTIN7, GZMK, CD99, ARL4C, ID2, GTF3A, OPTN, NCR3, HLA-F, ARPC5L, PRDM1, IL2RG, ARAP2, HCST, CD247, SPSB3, MAP3K8, SKAP1, RPLP0, RPS10, TERF2IP, MGAT4A, SSR2, H1-4, JUN, MYBL1, SLC38A1, HSPA5, HSP90AA1, NFKBIA, TOB1, RPS2, RAB9A, EML4, CALR, CCL5, PBXIP1, NOP53, AAK1, PPP2R5C, H1-3, DDIT4, CALM1, KLRD1, MRPL10, KLRG1, C1orf21, CYTIP, SH2D1A, DNAJC1, PRF1, UBB, SELENOK, HLA-A, MACF1, CBLB, DNAJB1, PTPN4, PDIA3, HLA-B, KRT10, P2RY8, ITGB7, UBC, IL7R, EMB

Column: annrheumdis-2021-220066supp013.xlsx-CD8T_5-Gene_name
Genes (207): PRDM1, P4HB, NCR3, CD69, DUSP2, CALM1, UBC, TNFAIP3, HLA-C, KLF3, BTN3A2, GIMAP7, PITPNC1, PTPRC, SH2D2A, RPS2, MACF1, GZMA, ZFP36L2, MT-CO3, XBP1, TSC22D3, ANXA1, SYNE2, HSP90B1, RPL17, RPL13, RPS10, PARP8, RNF125, CD96, JUNB, NOP53, DDIT4, P2RY8, CD3E, OPTN, CD3G, LBH, ALOX5AP, PRF1, IL2RG, TOB1, IL32, SBDS, PTPN4, CXCR4, SYTL1, GZMH, SH2D1A, FKBP11, TBX21, MT-CYB, ADRB2, BIN1, GZMK, HERPUD2, CCNH, SAMD3, RPL3, HOPX, CD81, RUNX3, LITAF, CBLB, SLC38A1, SPSB3, HSPA5, KRT10, CNN2, PLAAT4, ETS1, RORA, RASGRP1, SYNE1, EMB, SKAP1, MT-ND5, SELENOK, TENT5C, SRSF7, HLA-B, CYTIP, CD7, GZMM, CREM, GTF3A, CD247, SATB1, RPS3, CD99, ID2, H1-3, TXNIP, PPIB, PDE4D, TC2N, AAK1, SYTL3, PTMS, EEF1A1, HLA-F, CCL5, YWHAQ, BTG1, PTPRCAP, KLRB1, IL7R, PDIA3, JUN, FYN, C1orf21, HSPA8, PDCD4, TMEM109, APMAP, BZW1, GBP5, ATF7IP2, NKG7, ODF2L, MYBL1, ARPC5L, DUSP1, HLA-A, TLE5, ARL4C, BHLHE40, LYAR, CCL4, MRPL10, GPR65, GABARAPL1, PBXIP1, LCK, CD3D, DNAJC1, RAB9A, GUK1, CTSW, KLRC1, ZAP70, HCST, KLRG1, MATK, GYPC, IKZF3, C12orf75, EML4, MIF, HNRNPUL1, LAG3, APOBEC3G, PIK3R1, CCSER2, SPOCK2, PHACTR2, CTSC, ZFP36, ERN1, RPSA, CMC1, MGAT4A, STAT4, TERF2IP, CD48, ARHGEF1, ABHD17A, NR4A2, TGFBR3, RPL7A, CST7, ITGB7, PRDX2, RPLP0, EEF1G, MT-ATP6, CD2, HSP90AB1, H1-4, CCDC107, ARAP2, ATP2B4, S1PR5, RASAL3, CD6, PAXX, GPRIN3, GTF3C1, PPP2R5C, HSP90AA1, FGFBP2, SSR2, CHST12, PRKCH, DNAJB1, MAP3K8, NFKBIA, KLRD1, BCL7C, CYCS, NOSIP, UBB, FLT3LG, GATA3, PYHIN1, CALR

Column: annrheumdis-2021-220066supp013.xlsx-LDG-Gene
Genes (226): PLAUR, FBXL5, MX2, LITAF, CKLF, ADGRE5, ZFP36L1, AHNAK, LRRK2, MAP1LC3B, RNF149, CELF2, CCNL1, ARPC5, SELL, LCP1, ISG15, VCAN, LGALS2, RNF181, CCL4, LCP2, PTPN6, NDUFA1, WIPF1, MOB1A, NPC2, TKT, ROMO1, FGR, SDCBP, DDX21, RNASET2, SERF2, FGL2, PSAP, WSB1, JUND, GNAI2, XRN2, CXCL8, LSM6, RAC1, IFI16, CNPY3, CEBPB, CTSS, AP2S1, PPP1CB, GCA, TALDO1, PET100, GMFG, CD36, NCF1, YPEL3, WAS, COX6B1, CIRSR, NCF2, NFKBIZ, S100A9, OSBPL8, LGALS1, CAP1, SLC2A3, TSPO, LAPTM5, PRKCB, RNASEK, TNFSF13B, TIMP1, ARPC1B, IGSF6, VIM, UBE2B, PGAM1, OAZ1, FOS, MYO1F, TUBA1A, APLP2, CST3, MS4A6A, NUP214, ATP5ME, CFP, YPEL5, FCN1, DAZAP2, IRF1, ACAP2, S100A6, TYROBP, NAMPT, S100A8, ELOB, LAMTOR4, CSTA, LST1, JAML, S100A4, IQGAP1, S100A10, LAPTM4A, CAPZA1, IFITM3, AGTRAP, DUSP6, LY96, CHMP2A, ARPC3, CD14, CYBA, VSIR, HMGB2, RNF130, FCER1G, ITM2B, CYBB, PYCARD, G0S2, SMAP2, H3-3A, MT2A, PSMB3, ADAR, VMP1, UQCR11, KLF6, ATP6V0E1, BCL2A1, MYL6, CTSD, STXBP2, CLEC7A, UBE2D3, CFLAR, PAK2, CCL3, TMBIM4, FCGRT, TMEM219, ANP32A, IER2, GRN, TRIM22, ZFP36, CLEC2B, GAPDH, CEBPD, NICOL1, FTH1, DUSP1, AIF1, LRRFIP1, JUNB, MARCKS, GSTP1, NDUFA11, RGS2, SAT1, CFD, LGALS3, SLC11A1, S100A12, RIPOR2, NFKBIA, SMCHD1, CSF3R, BLVRB, GRB2, TNFAIP2, SERPINA1, ANXA5, PRR13, SPI1, IFI44L, CDC42EP3, FPR1, MPEG1, NDUFB1, SRGN, FTL, IFITM2, CD68, CD44, CDA, PTPRE, MCL1, ATP6V0B, LYZ, SERPINB1, COTL1, TNFSF10, MNDA, PRELID1, GLUL, HIF1A, H3-3B, BNIP2, AP1S2, GPX1, ATP5F1E, PLEK, DDX17, NOP10, LY6E, LYN, DOCK8, BRI3, ASAH1, EVI2B, TYMP, RBP7, IFI6, LYST, JPT1, STAT3, UQCRQ, S100A11, CYRIB, CARD16, ATP5MJ, TNFRSF1B, PNRC1

Column: annrheumdis-2021-220066supp013.xlsx-LDG-Gene_name
Genes (229): PLEK, KLF6, FOS, ATP6V0E1, ASAH1, SOD2, PRKCB, ADGRE5, TUBA1A, PYCARD, MOB1A, RIPOR2, SMCHD1, ZFP36L1, CTSS, PNRC1, SMAP2, CFD, PSAP, TIMP1, LCP2, S100A10, BNIP2, IRF1, DAZAP2, CKLF, RNASEK, VIM, LGALS3, CXCL8, FCN1, FGL2, S100A9, SELL, LYZ, CAPZA1, OSBPL8, RNF130, MS4A6A, JAML, NFKBIA, JPT1, TMEM219, NOP10, LYST, CTSD, S100A12, CLEC2B, DUSP6, TYROBP, MNDA, ITM2B, CIRSR, TNFAIP2, DDX21, BLVRB, S100A8, CFLAR, FBXL5, MYO1F, CYBB, FTH1, FCGRT, RAC1, DDX17, SERPINA1, UQCRQ, DUSP1, GNAI2, LAPTM4A, CST3, ARPC3, LGALS1, RNF149, IFI44L, S100A6, PLAUR, TNFRSF1B, MARCKS, PET100, GAPDH, NFKBIZ, LAPTM5, MCL1, NCF1, WAS, APLP2, TMBIM4, AIF1, WSB1, VSIR, AGTRAP, TSPO, NDUFA11, PTPRE, COTL1, CYRIB, STAT3, MX2, CSF3R, LST1, CFP, FCER1G, CD36, VCAN, CCL3, ZFP36, GRB2, LAMTOR4, SLC11A1, PRELID1, TYMP, IFI16, CEBPD, FTL, CCL4, CD14, COX6B1, AP1S2, IFI6, PTPN6, GPX1, LYN, UBE2B, S100A11, BCL2A1, BRI3, SDCBP, RGS2, CCNL1, ANXA5, NDUFA1, CSTA, FGR, PRR13, TRIM22, MYL6, PSMB3, IFITM3, NICOL1, TKT, LITAF, ARPC5, CHMP2A, H3-3A, CDC42EP3, LY6E, DOCK8, S100A4, CARD16, ROMO1, MT2A, IER2, NDUFB1, GCA, ATP6V0B, ATP5F1E, NPC2, H3-3B, UQCR11, MAP1LC3B, PAK2, LY96, YPEL5, CLEC7A, WIPF1, AHNAK, ADAR, OAZ1, CELF2, LSM6, YPEL3, GRN, G0S2, GSTP1, GMFG, JUND, NAMPT, HMGB2, NUP214, IQGAP1, ATP5ME, CEBPB, NCF2, PPP1CB, MT-ND2, SAT1, VMP1, TNFSF13B, ACAP2, LRRK2, LGALS2, ISG15, SERPINB1, CAP1, SERF2, IFITM2, AP2S1, ELOB, XRN2, LCP1, RNASET2, SPI1, RNF181, CNPY3, LRRFIP1, MPEG1, SRGN, PGAM1, CD44, JUNB, UBE2D3, SLC2A3, HIF1A, MT-ND1, CD68, TALDO1, ATP5MJ, STXBP2, FPR1, GLUL, ANP32A, RBP7, CYBA, IGSF6, TNFSF10, CDA, EVI2B, ARPC1B

Column: annrheumdis-2021-220066supp013.xlsx-MK-Gene
Genes (346): PNMA1, HLA-B, RAP1B, RAB31, SAT1, STMP1, TPM1, TMEM91, GUCY1B1, CLDN5, BTN3A2, BCL2L1, PADI4, AMD1, MYL12A, LYPLAL1, CD99, RAC1, SQSTM1, H3-3A, CCL5, VCL, CD151, MLH3, PTGS1, ALDOA, GP1BA, MAP3K7CL, B2M, SPINT2, PDLIM1, DAD1, PTCRA, NRGN, CTSA, ILK, PDCD10, RAP2B, MAGED2, ARPC5, RBBP6, ICAM2, YPEL5, VDAC3, TMEM50A, UBL4A, SH3BGRL2, NDUFB4, CLIC1, TRAPPC1, MYL6, LMNA, GP9, FAM110A, CD36, SH3BGRL3, COXFA4, EIF4G2, RAB8A, COMMD7, CLEC1B, DOK2, H1-2, YWHAE, LAMTOR1, RAB11A, DAZAP2, PARVB, GFI1B, SVIP, FLNA, EIF2AK1, GLUL, GRAP2, RGS10, LDLRAP1, OAZ1, SLC44A2, NDUFA6, TMOD3, SERP1, DAB2, NEXN, ISCU, UBE2E3, HACD4, RAB4A, RUFY1, AKAP19, CLTA, BSG, MYH9, SEPTIN6, CA2, MCUR1, STXBP2, PLEKHO1, CDKN1A, CAPN1, SEC14L1, NUTF2, DIAPH1, ARF1, NT5C3A, CD68, SCN1B, PPDPF, CDKN2D, HNRNPK, RAB32, SNCA, DMTN, GMPR, TLK1, ARL6IP5, TUBA8, ITGA2B, HLA-C, AKIRIN2, GTF2A2, SPARC, KLF3, ZNF185, MSN, ASAH1, RABGAP1L, ANXA11, YWHAH, H2BC4, AP1S2, PKM, GAPDH, RHOA, PARK7, CALM1, PSTPIP2, NAP1L1, DYNLL1, CALM2, RNASEK, SNX3, TSC22D3, CORO1C, RGS18, PAIP2, SELP, CALM3, CST3, PPBP, TNNC2, HGD, SNAP23, TRIM58, BBLN, TRAM1, TSC22D1, MKRN1, SERF2, MINDY1, MGLL, GSTO1, ACTB, MAPRE2, R3HDM4, AP2M1, CCNG1, TREML1, PDZK1IP1, FRMD3, FHL1, CD9, RNF11, ITGB1, FYB1, YPEL3, TMEM40, CCND3, CMIP, CTTN, ANO6, MBNL1, UBAC2, FKBP1A, MOB1A, HMGB1, GSN, XPNPEP1, CAVIN2, FTH1, PDGFA, MTURN, ACRBP, ACTG1, TUBA1C, CAPZA2, MYLK, YWHAZ, FAXDC2, CARD19, TAGLN2, ENKUR, RHOC, SEMA4D, GNG11, CLU, ACTN1, PGRMC1, VSIR, UBA7, STAT3, ARHGAP6, TUBA4A, ITM2B, TAOK3, CMTM5, NCOA4, RABAC1, CDC42SE2, TALDO1, THBS1, DNAJB6, TLN1, PTPN18, C19orf33, CD226, RSU1, KIF2A, SLA2, NDUFAF3, TPM3, TAX1BP3, WIPF1, MORF4L1, OST4, SMOX, GNAS, CCDC85B, MTPN, RDH11, PTMA, H2BC11, PTP4A2, SEPTIN5, TMSB4X, RAP1A, H3C10, RALY, TUBB1, GPX1, ODC1, RTN3, CAMTA1, PECAM1, SNN, PRDX6, LEPROT, FERMT3, RIOK3, ABCC3, RAB37, ZYX, ITGB3, TMEM140, CAP1, STOM, TPM4, GABARAPL2, CNST, SLC40A1, PPM1A, LGALS12, TUBB4B, PRDX5, PLA2G12A, PYGL, SH3BGRL, RBX1, ESAM, BNIP3L, FKBP8, H2AJ, LYL1, ETFA, ENDOD1, WDR1, RAB1B, PF4, TIMP1, CMTM6, WBP2, MMD, MAX, PLEK, TUBA1B, CAPZB, LAT, APP, SRGN, SUPT4H1, MARCHF2, TGFB1, ARHGDIB, EMC3, CDC37, GPX4, DAPP1, MPP1, TMEM219, F13A1, MFSD1, MPIG6B, CMPK1, GABARAP, ALOX12, LGALSL, LIMS1, SMIM3, NFE2, SERPINB1, TMBIM1, BNIP2, PDE5A, ERV3-1, STON2, BEX3, UQCRH, ADIPOR1, ATP2A3, ARPC1B, GAS2L1, TPST2, BIN2, TERF2IP, H2AC6, ARHGAP18, CYB5R1, UBE2B, HLA-E, SMIM5, MYL9, PRKAR2B, ANP32B, RAB27B, RASGRP2, CYB5R3, AGPAT1

Column: annrheumdis-2021-220066supp013.xlsx-MK-Gene_name
Genes (345): TUBB4B, ALDOA, MAX, GLUL, TPM1, ICAM2, ZYX, GMPR, DOK2, RUFY1, GSN, LGALS12, PARVB, WBP2, TMEM140, RALY, MKRN1, YPEL5, SUPT4H1, ACRBP, MTPN, ARF1, H1-2, RAB37, CCL5, HACD4, GFI1B, ITGB1, CCDC85B, ETFA, SERF2, CD99, RHOA, AKIRIN2, RGS18, CAVIN2, CLIC1, SAT1, FKBP1A, DMTN, STOM, CA2, SH3BGRL3, SPARC, CDKN1A, TSC22D1, VCL, ACTB, CORO1C, CALM3, SERP1, ITGA2B, RAP2B, TMEM91, SLC44A2, ABCC3, LYL1, ACTG1, MYH9, MT-ATP8, HMGB1, NUTF2, MAPRE2, SOD2, LGALSL, DIAPH1, ATP2A3, GUCY1B1, H2AJ, SPINT2, PRDX6, RTN3, HLA-C, GRAP2, F13A1, TAGLN2, TMEM50A, PTMA, CTTN, SMIM3, TMBIM1, NDUFA6, TLK1, CAP1, PLEK, PTPN18, H3-3A, RGS10, ALOX12, RDH11, ITGB3, RAB1B, CDC42SE2, AKAP19, GAS2L1, TUBA8, GNAS, STON2, TRAM1, OAZ1, EIF4G2, DAB2, CLU, PTGS1, PLEKHO1, RABGAP1L, AP2M1, ANP32B, ZNF185, TAOK3, FAM110A, ENDOD1, ARHGAP6, VDAC3, SNAP23, H2BC11, LMNA, MTURN, HLA-E, BBLN, CAPZB, YWHAH, TAX1BP3, PYGL, CDC37, EMC3, CMIP, BCL2L1, CMTM5, CCND3, ARHGAP18, ITM2B, MLH3, CAPZA2, RAB11A, PDLIM1, CARD19, R3HDM4, LIMS1, ERV3-1, TUBB1, PDE5A, TMOD3, GSTO1, BEX3, YWHAZ, ISCU, RAC1, ANO6, HNRNPK, GABARAPL2, STMP1, TPM4, SH3BGRL, TNNC2, XPNPEP1, RNF11, AP1S2, WIPF1, PTCRA, SH3BGRL2, BNIP3L, GP1BA, TGFB1, AMD1, GAPDH, BTN3A2, MBNL1, COMMD7, CAPN1, AGPAT1, LEPROT, PPDPF, UBL4A, TPM3, OST4, HGD, NCOA4, PRKAR2B, SNX3, DNAJB6, PAIP2, FRMD3, YPEL3, MSN, ILK, SEMA4D, PF4, CMTM6, SERPINB1, CD9, SEC14L1, MORF4L1, RSU1, TALDO1, TIMP1, CALM1, ARPC5, RASGRP2, SVIP, NEXN, TPST2, FYB1, TMEM219, VSIR, CTSA, CD68, YWHAE, STAT3, TMSB4X, CD151, CAMTA1, CYB5R1, PNMA1, FAXDC2, NAP1L1, B2M, SMIM5, MAGED2, RBX1, ENKUR, RAP1A, RBBP6, LAT, ARHGDIB, PGRMC1, MOB1A, RAP1B, H3C10, GPX1, CD36, C19orf33, CST3, BSG, GPX4, UBA7, DAPP1, ESAM, SNCA, UBAC2, H2AC6, TERF2IP, UBE2E3, MINDY1, UBE2B, SQSTM1, MGLL, RAB4A, LAMTOR1, DAZAP2, FHL1, CCNG1, CDKN2D, PARK7, BIN2, ASAH1, SLA2, MAP3K7CL, GTF2A2, NRGN, ODC1, TREML1, MYLK, WDR1, NT5C3A, TUBA4A, STXBP2, RAB32, FTH1, SELP, ARPC1B, CNST, CLDN5, NDUFB4, RNASEK, SLC40A1, PECAM1, RABAC1, CD226, MYL12A, KLF3, MYL6, RAB8A, SCN1B, SRGN, MFSD1, RIOK3, PKM, NFE2, ACTN1, EIF2AK1, TUBA1C, GNG11, RAB31, TSC22D3, CLTA, COXFA4, GABARAP, FKBP8, MPIG6B, PDCD10, CYB5R3, PDGFA, MYL9, UQCRH, DAD1, TUBA1B, LDLRAP1, SNN, CMPK1, SMOX, ARL6IP5, PDZK1IP1, RAB27B, PPBP, FLNA, TRAPPC1, PLA2G12A, PRDX5, GP9, TMEM40, THBS1, RHOC, MCUR1, MT-ND2, LYPLAL1, ANXA11, APP, KIF2A, ADIPOR1, CLEC1B, CALM2, PSTPIP2, PTP4A2, BNIP2, DYNLL1, TRIM58, MPP1, HLA-B, FERMT3, PPM1A, PADI4, MMD, TLN1, NDUFAF3

Column: annrheumdis-2021-220066supp013.xlsx-Mono_1-Gene
Genes (451): LRRC25, APOL6, APOBEC3A, TMEM154, ZYX, SAT2, SULT1A1, IRF7, ARPC1B, COX8A, LYZ, FTH1, GCA, OAZ1, STAT2, EIF4EBP1, PLAUR, YWHAE, SERPINB1, EFHD2, CSF3R, AKR1A1, BRI3, THEMIS2, NADK, TLR2, CAPNS1, HSD17B11, S100A8, GRB2, PSMA4, LY96, NFKBIA, TYROBP, HLA-DMB, PLP2, POLR2L, PLEKHO1, TIMM8B, CD14, RBP7, RAB31, ARRB2, H3-3A, IFIT3, SMCO4, ATP2B1, BCL2A1, IFI16, UBE2D1, JAML, ADA2, FPR1, DUSP1, ACAP2, MYADM, CCDC88A, LAMP2, CFP, STAT1, CD4, TCIRG1, UBE2L6, TPP1, IFI6, SYK, RTN4, CD63, NAMPT, TBXAS1, FCGR2A, ATP5MJ, MGST1, GLRX, NPC2, UQCR11, PLBD1, DPYSL2, APLP2, GAPDH, ZFP36, GNAQ, DENND10, NUMB, NINJ1, PPT1, AIF1, CD93, LCP1, PCBP1, ZFAND5, CARD16, GNB2, ADISSP, LRRK2, SKAP2, CD68, IRF2BP2, BID, TM9SF2, S100A6, TGFBI, CD33, CAPZA2, ALDOA, RAC1, SGK1, TNFSF10, COX7B, PRELID1, IL17RA, LY6E, BLVRB, PTPRE, ADAR, SLC11A1, CPVL, EPSTI1, SH3BGRL3, UQCRQ, GPX1, ZNF385A, PPP1R15A, DDX21, LAMTOR1, TIMP2, TXN, PYCARD, MT2A, SLIRP, LGALS1, SSR1, ANP32A, FYB1, HIF1A, ATP6V0D1, IGSF6, GRINA, ANXA5, DMXL2, SEC11A, C19orf38, CLEC7A, NDUFS6, KCTD12, SPG21, NAGK, FBXL5, CST3, GSTO1, RAB11FIP1, NCF1, SERF2, MACROH2A1, FOS, CTSS, S100A9, TMEM176B, LAP3, CPPED1, CTSB, ATG3, FAM120A, TRMT1, PIM3, IRAK3, RNF130, ZBED11, RAB10, LYN, OAS1, MARCKS, IFNGR1, OGFRL1, ITGAM, GLIPR1, CDA, IFNGR2, CEBPB, BLOC1S1, MOB1A, CTSH, ATP5MC2, ATP5MG, IFI44L, ATP5F1E, MSRB1, PECAM1, CNPY3, SAT1, CD44, NDUFA2, CSTB, FGL2, SSR3, CASP1, GNG5, GLUL, NMI, COX6B1, PRAM1, LY86, IER3, MT1X, PILRA, SCPEP1, C1orf162, CMTM6, RTN3, FGR, NCF2, SRGN, NUP214, CHP1, HLA-DRB1, SNX10, GABARAP, MX2, IFI27L2, IQGAP1, PGLS, LRRFIP1, MPEG1, BLVRA, TKT, CLEC12A, FCER1G, PKM, LILRA5, NOTCH2, DUSP6, NDUFB1, SPI1, AP2S1, SLC7A7, RNF13, GPCPD1, RASSF3, RNASE6, GNS, XAF1, HACD4, TMSB10, ITGB2, ATOX1, S100A12, CYBB, CALM2, BST2, PARVG, NDUFA11, MYO1F, SDCBP, EVI2B, ASGR1, VIM, STXBP2, CTSZ, STMP1, RHOG, ASAH1, LILRB2, STX10, VAMP8, LGALS9, SERP1, TMEM123, RGS2, ALOX5, AHNAK, CAST, RGS19, AP1S2, IFITM3, AOAH, STX11, MICOS10, FCGRT, MEGF9, METTL9, PICALM, TALDO1, TNFRSF1B, IER2, NDUFS7, CDC42EP3, RETN, GSTP1, POU2F2, LAMTOR2, FMNL1, IFI30, NOP10, CHMP4B, PSMB3, EVI2A, OAS2, TNFSF13B, CSTA, TSPO, ATP6V0B, CD36, GRK2, TMEM219, VMP1, G0S2, MCL1, CLTA, VMA21, CCR1, LGALS3, CHCHD5, GRN, RHOA, CRTAP, S100A11, RNH1, CXCL8, RNF181, HCK, RBPJ, NFKBIZ, HSBP1, RXRA, ARPC3, BNIP3L, RNF149, DONSON, C5AR1, ZNHIT1, PLEC, PFDN5, UQCRC1, ATP5ME, CD300E, GNAI2, CHMP2A, LYST, CCL3, TMEM205, MS4A6A, CCNL1, TYMP, LST1, VSIR, SLC25A6, MIDN, MAP3K1, ATP6V1F, CYBA, HLA-DMA, YBX3, TNFAIP2, KLF10, FTL, CFD, HLA-DRB5, S100A4, CLEC4A, PGAM1, MGAT1, MX1, TMEM167A, VCAN, USP3, WARS1, COX5B, ATP6V1B2, CD302, PIK3AP1, CELF1, SERPINA1, PSAP, ZNF106, ELOB, CKLF, BST1, BACH1, MTDH, SMAP2, FCGR1A, ARPC5, LTA4H, TPI1, MAFB, MS4A7, IRF1, DYNLT1, RAB32, LILRA2, LRP1, TIMP1, NICOL1, DDX3X, AGTRAP, ENY2, ISG15, LAMTOR4, HEBP2, GPX4, VAMP5, HLA-DRA, CEBPD, KLF4, TXNDC17, SAMHD1, PLSCR1, UBE2R2, LILRB3, CRIP1, GLIPR2, CTSD, LGALS2, GNB1, KLF6, IFI44, NAIP, PARP14, GMFG, CLEC4E, POLE4, COTL1, MARCHF1, COMT, ATP5MF, VASP, FCN1, ZFP36L1, USP15, FKBP1A, ACTR2, MYD88, DPYD, PAK1, C6orf62, ALDH2, PLXDC2, MNDA, HNMT, PTEN, QKI, ANXA2, ZEB2, CAPG, CIMAP1B, RILPL2, WSB1, POMP, S100A10, IFI35, PGD

Column: annrheumdis-2021-220066supp013.xlsx-Mono_1-Gene_name
Genes (455): CHCHD5, RNF149, RTN4, TXNDC17, HIF1A, CTSZ, CCDC88A, DONSON, SERPINA1, LY86, NDUFA11, C19orf38, TSPO, SULT1A1, PAK1, CFD, CRTAP, MS4A6A, LGALS1, ARRB2, STMP1, ARPC3, TPP1, CPPED1, NFKBIA, SPG21, SYK, UQCRQ, ATP6V0B, IRF7, LAMP2, SERF2, WSB1, MCL1, RGS2, MT-ND1, LILRA5, PIK3AP1, CD63, ATP6V1B2, APOL6, TCIRG1, ZFP36L1, MS4A7, ANXA2, LILRB2, CEBPB, LAMTOR4, FPR1, BLOC1S1, LY6E, JAML, TMEM205, BLVRB, MT1X, SCPEP1, STAT2, UBE2L6, COTL1, NMI, TYROBP, LYST, MAFB, DYNLT1, GNG5, TIMP1, CRIP1, ALDOA, SLC25A6, METTL9, SAMHD1, TMEM123, VMP1, ASGR1, AKR1A1, PLXDC2, PARVG, FAM120A, CCNL1, BRI3, APLP2, PLEKHO1, ENY2, AIF1, ATP5MJ, YBX3, ATP2B1, TIMM8B, RTN3, RNASE6, LAMTOR2, TM9SF2, PLAUR, KLF4, EVI2B, FBXL5, ITGB2, FOS, SMAP2, CARD16, IRF2BP2, VIM, PLP2, IER3, CEBPD, NDUFB1, SERP1, ATP5MG, CD44, SSR1, TALDO1, RASSF3, LGALS2, GLIPR1, IFI44, TNFSF13B, LILRA2, VSIR, RBPJ, TMEM219, IQGAP1, IFI16, USP3, MGST1, AGTRAP, GPX4, LRRC25, S100A12, RHOA, LY96, CLTA, ISG15, HLA-DRB1, HLA-DRA, CAPNS1, ZBED11, GNAI2, MIDN, DUSP1, NAGK, ACTR2, S100A8, NAIP, PYCARD, LGALS3, OGFRL1, SDCBP, ALOX5, ATP6V1F, RAB31, ZFAND5, GRINA, SNX10, PRAM1, UQCR11, SAT2, CASP1, GAPDH, SAT1, NAMPT, BACH1, FKBP1A, ZNHIT1, OAS2, ALDH2, IFIT3, UBE2D1, PSMA4, FGR, UQCRC1, ZNF106, FCER1G, NDUFA2, DDX21, SMCO4, BST1, EVI2A, BCL2A1, NDUFS6, EFHD2, ATP6V0D1, HNMT, PTPRE, RBP7, LRRK2, UBE2R2, S100A6, TNFAIP2, LYZ, C1orf162, POMP, CD4, VAMP5, GLUL, WARS1, IFI6, BID, CSTA, CD93, MX1, ATP5MF, C5AR1, CKLF, MTDH, PGD, BST2, DUSP6, LTA4H, IER2, FTL, MGAT1, PPT1, S100A9, AP2S1, TGFBI, NCF1, RETN, GSTO1, PRELID1, CCL3, CAPG, RNH1, SERPINB1, EPSTI1, FCGR1A, CYBB, CD33, FCGRT, GMFG, CSTB, LST1, NUP214, ZNF385A, ITGAM, PSAP, ANP32A, POLR2L, NADK, COX8A, CD14, MOB1A, S100A11, CD302, PICALM, IFI44L, CALM2, HSBP1, TLR2, PGLS, PIM3, IFI30, TBXAS1, SEC11A, GRN, STX11, CD68, IL17RA, ADISSP, RILPL2, TIMP2, NUMB, IRF1, RAC1, CST3, IFNGR1, SPI1, NPC2, TNFSF10, NFKBIZ, PLEC, PTEN, GCA, CAST, CMTM6, CCR1, TMSB10, VAMP8, MEGF9, ELOB, C6orf62, RXRA, FGL2, HEBP2, RNF181, THEMIS2, ADAR, RHOG, HLA-DMB, RAB32, H3-3A, TPI1, CDA, TNFRSF1B, TYMP, MT-ND2, VMA21, AOAH, IFNGR2, COX5B, MARCKS, CTSB, MSRB1, CDC42EP3, RGS19, RAB11FIP1, PECAM1, DPYD, PILRA, MYD88, CLEC12A, CLEC4E, CELF1, LAMTOR1, FYB1, VASP, PKM, IGSF6, LILRB3, NDUFS7, KLF6, CD300E, POLE4, ATP5F1E, ATP5MC2, TXN, STXBP2, CFP, GNAQ, LCP1, GSTP1, DENND10, CTSD, MPEG1, PCBP1, MACROH2A1, MX2, NICOL1, CHMP4B, S100A4, NOP10, ATP5ME, SRGN, G0S2, MICOS10, IFI35, AP1S2, EIF4EBP1, NINJ1, RAB10, PGAM1, TMEM154, SCO2, ASAH1, APOBEC3A, SSR3, STAT1, HCK, LAP3, ZEB2, LYN, LGALS9, CLEC4A, MT2A, CTSH, OAZ1, GLRX, USP15, PLBD1, FMNL1, BLVRA, RNF130, BNIP3L, GNB1, RNF13, KLF10, MYO1F, SLC11A1, TMEM167A, NCF2, DPYSL2, SGK1, CAPZA2, MNDA, NOTCH2, GPX1, ZYX, TMEM176B, ARPC1B, PSMB3, TKT, GLIPR2, SH3BGRL3, PPP1R15A, ATG3, ARPC5, ACAP2, DDX3X, FCN1, ANXA5, GRK2, HSD17B11, CD36, CPVL, POU2F2, CHMP2A, GNS, IRAK3, STX10, GPCPD1, KCTD12, CNPY3, HLA-DMA, CTSS, GNB2, LRP1, PARP14, FCGR2A, SKAP2, CSF3R, YWHAE, HACD4, QKI, ADA2, GRB2, GABARAP, FTH1, MT-ND4, IFITM3, AHNAK, CXCL8, MYADM, CHP1, COX6B1, COX7B, CLEC7A, S100A10, VCAN, DMXL2, HLA-DRB5, PFDN5, ATOX1, TRMT1, SLC7A7, CIMAP1B, OAS1, ZFP36, XAF1, MAP3K1, PLSCR1, SLIRP, IFI27L2, SOD2, COMT, CYBA, LRRFIP1

Column: annrheumdis-2021-220066supp013.xlsx-Mono_2-Gene
Genes (499): TSPO, PAK1, UBE2J1, IFITM2, ZFAND6, IFITM3, EIF4EBP1, ABI3, RAB8A, ZNF706, LRRC25, C19orf38, LYPD2, SLC25A5, GBP2, ADA2, LILRB2, MICOS10, ADISSP, HCLS1, TUBA1B, RHOB, CTSB, CST3, SPN, ISG15, HLA-DQA2, EIF4E2, MPEG1, FCGRT, GPBAR1, ITGAL, SFT2D1, NUDT16, ACTR3, SNX2, CASP1, PMVK, CTSL, CFD, S100A11, MGST3, UTRN, NDUFV3, UBE2L6, TESC, RHOA, COX6B1, ARPC5, ARPC1B, POLE4, GSTK1, PSMB8, TPPP3, ARL6IP4, PSMB3, HM13, CFP, ATOX1, UQCR10, RAB5C, MRPS18C, ATP5MJ, CKB, CD86, PPM1N, ZNF106, TMSB10, TMEM134, COX5B, SH3BGRL, PPP1CA, CDKN1A, BCL2A1, BAX, BTK, IFNGR2, LILRA2, EVI2B, PHPT1, ATG3, RPS19, HLA-DPA1, GNG2, RPS27L, NDUFA6, RNF130, GDI2, TMEM167A, ARPC3, C1orf162, STX11, ICAM2, VPS29, PFDN2, MOB1A, SERF2, MTPN, AP2S1, EMP3, UNC119, ATP5MK, BID, POMP, ENO1, TIMM8B, LRRFIP1, YWHAE, HLA-DRA, YBX1, COA3, CYRIA, PRAM1, PLAUR, RABGAP1L, ITGAX, CSTA, STMP1, ACTB, ZEB2, CD52, BLOC1S1, NDUFB3, ANXA4, SLC16A3, ELOB, IRAK3, PARVG, ARRB1, SNX10, CTSC, MT2A, TPI1, CSK, VASP, UBE2R2, BLVRA, FAM110A, BANF1, ASAH1, NINJ1, PSAP, C5AR1, TIMP1, PYCARD, HMGN2, LAMTOR4, FGD2, BACH1, LAMTOR5, MARCHF1, CSTB, IGSF6, TMPO, PDCD5, LYN, GRK3, CMTM6, MARCKS, NAGK, CCT5, POU2F2, ADA, CYTH4, TUBB, SNRPG, CX3CR1, ZNHIT1, CDC42EP3, WASF2, HLA-DRB5, IRF7, LARP7, ZNF703, CLEC7A, PTP4A2, OAZ2, CORO1B, PSMA7, GRK2, UQCR11, COX6C, ITGB2, ABRACL, CALM2, ENY2, C9orf72, CDC42, SEPTIN9, MTSS1, PTPN6, UNC93B1, RHOG, COX8A, ZFAND5, ATP1B3, ATP5PO, LY6E, PTGES3, SH3BP2, TKT, SLIRP, AIF1, MYO1F, PLXNB2, CHP1, SYNGR2, PLAC8, PECAM1, ERICH1, SKAP2, NOTCH2, GMFG, SELPLG, CALHM6, FCN1, BRK1, CLIC1, NDUFB4, LMO4, MS4A4A, CEBPB, CXCL16, GSTP1, ADGRE5, CDA, CD68, SLC25A6, RAB10, PSMD8, COX5A, OAS3, OAS1, C3AR1, SOD1, SLC11A1, AP2A1, CFL1, MIS18BP1, PGLS, DOK2, COX6A1, GLRX, VMP1, SMS, RBX1, CORO1A, LGALS9, CYBB, MYO1G, NCF2, SAMSN1, NACA, JPT1, SUPT4H1, RARA, PGK1, RGS19, WDR83OS, MYD88, CD300LF, DRAP1, IFI6, LGALS3, IFIT3, CTSS, ATP5MF, GLIPR1, RXRA, RNF13, SNAP29, RNF144B, PGAM1, NDUFB5, TMEM179B, HCK, DUSP6, OSTF1, M6PR, ALDOA, PSMA4, STX10, TMEM258, TNFRSF1B, TNFSF13B, RHOC, EPSTI1, COX7B, HLA-DPB1, PABPC4, PILRA, PKN1, VTI1B, HMOX1, IFI27, TCIRG1, LGALS1, LY96, LST1, GBP1, GRN, THEMIS2, LTA4H, NDUFA1, LAPTM4A, NCKAP1L, SH3BGRL3, ANXA2, ATP5F1B, ATP6V0D1, TBCA, WSB1, IFI30, ATP5F1E, CARD16, MAP3K1, SEC11A, FCGR3A, VAMP5, FIBP, CUX1, BRI3, CYBA, NMI, PFKL, TMSB4X, NPC2, TYMP, TMEM176B, SEM1, HIGD2A, FGR, NDUFB2, NDUFS7, FTH1, CAPNS1, PSME2, MS4A7, APOBEC3C, CD300A, TBXAS1, S100A4, CTSZ, CD300E, S100A10, S100A6, TAOK3, ATP6V0B, LYST, RILPL2, RAB31, ALOX5, NADK, TUBA1A, GPR65, VPS35, PFN1, STXBP2, TSPAN14, CLEC12A, IER5, DONSON, COX7A2, C11orf21, COXFA4, PSMB9, ARPC4, MBD2, ANAPC11, CIAO2B, IFI35, CSF1R, PCGF5, ARPC1A, BST2, PPP1CB, LIMD2, SLC2A6, CAPZA2, PPDPF, LILRA1, RALB, SAT1, DENND10, PSMD4, CPPED1, RNF181, PSMB6, EIF6, S1PR4, VMO1, DRAM2, TLE4, ANXA5, H2AZ1, LILRB3, TYROBP, GNAI2, BUD31, HLA-DRB1, LSP1, UQCRB, NDUFC1, PSMC1, MAPKAPK3, REEP5, CCDC12, COX17, TBCB, PRDX1, RNH1, IL10RB, PLSCR1, TCF7L2, MAFB, VMA21, DPEP2, UQCRC1, FKBP1A, GNB2, VSIR, CBX3, SDHB, ERP44, LILRB1, NAA38, MYL6, PRELID1, PIK3AP1, MPC1, CAMK1, CAPZA1, SLC7A7, SIGLEC10, WARS1, BATF3, KLF4, ZBTB7A, FCGR2A, CAP1, SSR3, DBNL, FCER1G, HSBP1, NAAA, CAT, LAMTOR2, FGL2, SCPEP1, TXNDC17, TPM3, SPI1, APOBEC3A, OAZ1, CPVL, SMCO4, PAG1, GNS, HES4, SULT1A1, CDKN1C, GNG5, CHMP5, NOP10, SLC66A3, GCH1, WAS, CNIH4, LAP3, SLC31A2, SCIMP, ARPC2, ADGRE2, ARRB2, FTL, SNRPB2, SERPINA1, CAPZB, UQCRQ, INSIG1, NFKBIZ, RNASET2, PRR13, COTL1, FAM32A, RRAS, TNFSF10, PPT1, LILRA5, IMPDH1, DYNC1I2, PDLIM5, NDUFS6, LSM6, CNPY3, SNX18, MIDN, NAP1L1, TMBIM4
